Paper: PMC3197637
Gene lists read by software from the paper's tables and supplementary files (Rummagene). Names were converted to human gene symbols, whatever the organism studied; row order is not kept.

Column: pone.0026348.s003.xls-TableS1_SigforDAVID_bothsamedir-Gene_symbol
Caption: and down-regulated (KD-DOWN; n = 374) after the knockdown of the E/R fusion gene (**Table S1**)  Genes found to be significantly de-regulated on Affymetrix HGU-133-PLUS2 arrays from E/R KD experiments. Columns 1–3: Gene identifiers; columns 4–6: log2-fold change values (mean of AT-2 and REH) (column 4), REH (column 5), AT-2 (column 6); column 7: P-value for the mean log2-fold changes of the E/R KD (from column 4) corrected by the Benjamini-Hochberg method; column 8: ChIP-seq hits from Tijssen et al. [17]; column 9: ChIP-seq hits from Wilson et al. [18].(XLS)  Click here for additional data file
Genes (727): ABCF2, ABCG1, ABHD14B, ABHD17B, ABHD4, ABLIM1, ABR, ACKR3, ACSL1, ACSL4, ACSL5, ACVR1B, ADCY7, ADGRA3, ADM, AEN, AFF3, AGFG2, AGPAT5, AGTRAP, AHCTF1, AIP, AK7, AKAP12, AKNA, AKR1C3, ALDH16A1, ALG1, ALOX5, ALOX5AP, ALPK1, AMPD3, ANAPC16, ANGPTL2, ANKRD16, ANKRD28, ANKRD50, ANO1, ANTKMT, ANXA2, AP1S1, APBB1IP, APLP2, APOLD1, ARHGAP18, ARHGAP24, ARHGAP25, ARHGAP4, ARHGEF10, ARHGEF4, ARID5B, ARK2C, ARL4D, ARL5A, ARL6IP6, ARMCX1, ARRB2, ARX, ASAP2, ASCC1, ASMTL, ATF3, ATP10A, ATP2A3, ATP6V1D, ATP8A1, ATRX, AURKA, B4GALT6, BBS4, BCHE, BCKDHB, BCL11A, BCL2L1, BCL3, BEND5, BEST3, BET1, BID, BLK, BMAL1, BMP2, BMP2K, BRAF, BRCC3, BSPRY, BTBD3, BTF3L4, BTG3, C12orf75, C14orf132, C17orf58, C18orf54, C1QTNF4, C1orf52, C4orf33, C4orf46, C6orf136, CACNA1A, CALHM2, CALHM6, CALN1, CAMKMT, CARD11, CASD1, CAST, CAV1, CAVIN4, CCDC6, CCDC69, CCL5, CCM2L, CCNJ, CCNYL1, CD164, CD19, CD40, CD48, CD58, CD70, CD72, CD79A, CD83, CDC6, CDK16, CDK6, CDKN1A, CDKN1C, CDKN2D, CELF5, CHI3L2, CHMP2B, CHST12, CHST15, CKAP4, CKM, CLEC2B, CLIC1, CLIC4, CLIP2, CMPK2, CMTM2, CNOT2, COASY, CORO1A, COX15, CPOX, CREBL2, CREG1, CRLS1, CROT, CSK, CTSL, CTSS, CXXC5, CYBA, CYBB, CYSLTR1, DAB1, DAGLB, DCAF12, DCAF4L1, DCHS1, DDB2, DDIT4, DDX60, DENND2D, DENND3, DENND5A, DFFB, DGKA, DIAPH3, DIPK1A, DLGAP4, DLL1, DNAJC18, DRAM1, DSG2, DSTN, DYNLT1, DYRK2, E2F5, E2F8, EBF4, ECI2, EEF1AKMT2, EEF2K, EIF1AX, EIF4A2, ELF4, ELOVL5, ELOVL6, EMP3, ENG, ENTREP2, EPDR1, EPHA7, ERO1B, ESF1, ETFB, ETS2, EXOC1, EXOSC4, F2R, FAM117B, FAM171A1, FAM221A, FAM43A, FAM53B, FAM78A, FAM89A, FCGRT, FCHO1, FCMR, FERMT2, FGD2, FGFR1, FKBP5, FLT1, FOXO6, FRZB, FSD1L, FTH1, FUCA1, FXR1, FYB1, GAB1, GABRA3, GAL3ST4, GALNT3, GATA3, GCFC2, GCH1, GCSAM, GID4, GIMAP2, GIMAP4, GNA15, GNAI1, GNAQ, GNB4, GNG11, GNPTAB, GPAA1, GPLD1, GPR146, GPR160, GPR161, GPR19, GPSM1, GPSM3, GRAMD1B, GREB1, GRN, GSK3B, GTF2A2, GTPBP6, H2BC21, HACD1, HAPSTR1, HBEGF, HBS1L, HCCS, HCST, HDAC4, HELQ, HFE, HMGA2, HOMER3, HPGD, HPS3, HS3ST3B1, HS3ST4, HTATSF1, HVCN1, ICAM1, ID2, IER2, IER3, IER5, IFI30, IFI35, IFI6, IFITM1, IGFBP7, IGSF10, IKZF2, IMPA2, INO80C, INPP5A, INPP5D, INPP5F, IQSEC1, IRAG1, IRF1, IRF2BPL, IRF4, IRF7, IRX3, ISYNA1, ITGA4, ITGB2, ITM2C, ITPR2, IVNS1ABP, JAK3, JAZF1, JUND, KASH5, KAT2B, KBTBD11, KCNA5, KCNJ2, KCNMB1, KCNMB4, KDELR1, KDM5B, KHDRBS3, KIAA0232, KIT, KLC3, KLF13, KLF6, KLHL13, KLHL14, KLHL28, KMO, L3MBTL4, LACTB2, LAT2, LCORL, LCP2, LDB2, LEF1, LGALS1, LHX2, LILRB1, LNP1, LNPK, LPAR4, LPXN, LRRC20, LRRC28, LRRC8B, LST1, LTB, LYL1, LYN, LYSET, MACROH2A1, MAFK, MAGT1, MAP2K1, MAP3K8, MAP4K2, MAP7D2, MAP7D3, MAPKBP1, MARVELD1, MBOAT1, MDM2, MED13L, MED14, METTL9, MEX3A, MFAP4, MGAT4B, MICAL1, MICU2, MIMS1, MKNK2, MME, MN1, MOB3A, MOCS2, MPC1, MPO, MPST, MROH1, MRPL41, MRPS28, MS4A1, MS4A4A, MS4A7, MSRB3, MSX1, MT1HL1, MT1X, MT2A, MTCH2, MTMR6, MYBL2, MYO15B, MYO1C, MYO1G, MYT1, N4BP3, NAB1, NADK, NADK2, NARS2, NAV1, NCBP2, NCF2, NCKAP5, NCOR2, NDFIP1, NDUFA2, NEGR1, NEK6, NEURL1B, NFATC2, NFKBID, NIBAN3, NINJ1, NIPAL3, NLRC3, NOG, NOTCH1, NPC1, NPY, NR3C2, NRGN, NRIP1, NRP1, NSF, NT5DC1, NT5E, NUCB2, OPN3, ORAI2, OTUD4, P2RX1, PAFAH1B3, PAG1, PALM2AKAP2, PARP8, PBK, PCCA, PCDH10, PCDH18, PCDH9, PCK1, PCP4, PDE4B, PDE6B, PDE7A, PDLIM2, PDP2, PDRG1, PDXK, PECAM1, PGBD2, PGRMC1, PHACTR2, PHLDB2, PIGK, PIGM, PIK3C2B, PIK3C3, PIK3R1, PIM1, PKIB, PKIG, PLD6, PLP2, PLXNB2, PMAIP1, PMP22, PODXL, POGK, POU2F2, POU4F1, PPM1F, PPP1R15A, PPP1R16B, PPP1R37, PPP3CC, PRAG1, PRKAG2, PRKAR1A, PRKAR2B, PRKCA, PRKRIP1, PROM1, PSD4, PTGDR, PTPRC, PTPRCAP, PTPRE, PTPRK, PTPRM, PTS, PUDP, PYM1, RAB15, RAB1A, RAB24, RAB29, RAB37, RAB4B, RABEP2, RAC2, RALB, RALGPS2, RAP1GAP2, RASAL3, RASGRP2, RASSF2, RBCK1, RBM15B, RBM38, RELB, RETREG1, RFLNB, RFX1, RGL1, RGMB, RGS16, RGS19, RHOBTB1, RHOBTB3, RIC1, RIPOR2, RMND5B, RNASEL, RNF141, RNF24, RPE, RPS6, RPS6KA1, RRAS, RRM2, RRM2B, RTN2, RTN4R, RUBCNL, RWDD2B, S100A13, S100A4, SACS, SAMD4B, SCARB1, SCARB2, SCD, SDK2, SEC23IP, SEC24A, SELENOW, SELL, SEMA6A, SERPINB6, SFT2D1, SGK3, SGSH, SH2B3, SHOX2, SHROOM3, SIDT1, SIDT2, SIGLEC15, SIPA1, SLAIN1, SLC15A2, SLC1A5, SLC25A30, SLC30A1, SLC33A1, SLC35E3, SLC38A1, SLC39A6, SLC39A8, SLC44A2, SLC45A4, SLC4A11, SLC4A5, SLC51A, SLC7A11, SLX4IP, SMAD4, SMAD7, SMC3, SMIM15, SMIM24, SMIM3, SMTN, SNAP23, SNAP91, SNRPN, SNX16, SORBS2, SOX11, SP3, SPIB, SPICE1, SPP1, SPRY2, SPRYD7, SQLE, SRBD1, SRD5A1, SREBF1, SRGAP2C, ST3GAL6, ST6GALNAC4, STARD10, STARD4, STK17B, STOML1, STON1, STT3B, STX7, STXBP1, SUCLG2, SWAP70, SWI5, SYNE2, SYPL1, TACC2, TAFA1, TANC2, TAPT1, TARBP1, TBC1D10C, TBC1D4, TBC1D9, TCF12, TEC, TENM4, TFEB, TGFB1, THG1L, THOC6, TIAM2, TIPE2, TJP1, TK1, TK2, TKFC, TLE3, TLE4, TM7SF3, TMC6, TMEFF1, TMEM107, TMEM116, TMEM154, TMEM200C, TMEM263, TMEM273, TMTC3, TNF, TNFAIP2, TNFRSF10A, TNFRSF10B, TNFRSF10D, TNFRSF14, TNFRSF21, TNFSF13, TNFSF4, TNFSF9, TOR1A, TOR4A, TP53I3, TPGS2, TPM1, TPP1, TRAF5, TRDMT1, TRIB1, TRIM14, TRIM38, TRIM4, TRMT1, TRNP1, TSC22D3, TSHZ3, TSPAN9, TSPYL2, TUB, TXNDC5, UBASH3B, UCP2, UNC5CL, UROS, USP15, VAV1, VOPP1, VPREB3, VPS37C, VPS41, VSIG10, VWCE, WBP1L, WDFY4, WDR19, WDR36, WT1, WWC3, WWP2, XKR4, ZBTB8A, ZCCHC2, ZFAND2B, ZFHX3, ZFP90, ZHX1, ZIC2, ZMAT3, ZNF24, ZNF250, ZNF268, ZNF286A, ZNF311, ZNF343, ZNF345, ZNF347, ZNF420, ZNF439, ZNF561, ZNF567, ZNF594, ZNF606, ZNF703, ZNF706, ZNF823, ZNRF3

Column: pone.0026348.s009.xls-TableS5_KD_ROSS2_sigTab_telamlK-Gene_symbol
Caption: approximately one third (137/409) of the E/R signature genes present in both data sets (**Table S7**)  Overlap of significantly de-regulated genes from the E/R KD signature and E/R -positive vs. E/R -negative primary BCP ALL (from Ross et al. [8] ). The subset of 137 genes from Table S4 with P<0.05 for both, the mean from E/R knockdown vs. control and E/R-positive vs. E/R-negative primary BCP ALL. Columns 1, 2: gene identifiers; columns 3, 4: log2-fold change values (column 3) and P-values (column 4) for the mean value of the E/R KD; columns 5, 6: log2-fold change values (column 5) and P-values (column 6) for E/R-positive vs. E/R-negative primary BCP ALL; column 7: ChIP-seq hits from Tijssen et al. [17]; column 8: ChIP-seq hits from Wilson et al. [18].(XLS)  Click here for additional data file
Genes (137): ABHD4, ACKR3, ACSL1, ACVR1B, ADCY7, ADGRA3, AEN, AKAP12, AMPD3, ANXA2, APBB1IP, APOLD1, ARHGEF4, ASAP2, ASCC1, ATRX, B4GALT6, BEND5, BLK, BMP2, BTBD3, C14orf132, CALHM2, CASD1, CAST, CCDC69, CD164, CD48, CD72, CDKN1A, CDKN2D, CHST12, CLEC2B, CNOT2, CORO1A, CTSS, DCHS1, DDIT4, DRAM1, DSG2, DYNLT1, E2F5, EIF4A2, EMP3, ETFB, FAM53B, FCHO1, FCMR, FKBP5, FYB1, GAB1, GAL3ST4, GCH1, GIMAP4, GNAQ, GNG11, GNPTAB, GRAMD1B, GRN, GTF2A2, H2BC21, HACD1, HTATSF1, IER5, IFI30, INPP5D, IQSEC1, ITGA4, ITGB2, ITM2C, JUND, KAT2B, KBTBD11, KHDRBS3, KIAA0232, KLF6, LAT2, LGALS1, LPXN, LYN, MAP7D3, MAPKBP1, MDM2, MED14, METTL9, MICAL1, MME, MPC1, MT1HL1, MT1X, MT2A, NCOR2, NDFIP1, PCCA, PCDH9, PDE4B, PDXK, PIK3C3, PKIG, PLP2, PLXNB2, POU4F1, PPM1F, PPP3CC, PSD4, PTPRE, PTPRK, PUDP, RAB1A, RAC2, RASGRP2, RETREG1, RGL1, RMND5B, RPS6KA1, RUBCNL, S100A13, S100A4, SCARB1, SCARB2, SEMA6A, SIDT1, SIDT2, SLC35E3, SNAP23, SOX11, SPIB, ST3GAL6, TBC1D9, TENM4, TFEB, TLE3, TNFRSF21, TRAF5, TRIB1, VPS37C, ZMAT3
